Paper: PMC2649809 (part 2 of 2)
Gene lists read by software from the paper's tables and supplementary files (Rummagene). Names were converted to human gene symbols, whatever the organism studied; row order is not kept.

Column: M800231-MCP200_Table_S3.xls-Lab1-Unnamed_2
Caption: [Supplemental Data]
Genes (19): AGT, ALB, APOA4, APOE, C4A, C4B, CP, CPE, CTSD, ENPP2, GC, HPX, LRG1, PCOLCE, PTGDS, SERPINA1, SERPINF1, TF, TTR

Column: M800231-MCP200_Table_S3.xls-Lab2-Unnamed_2
Caption: [Supplemental Data]
Genes (255): A1BG, A2M, ACBD5, ADAM22, AFM, AGRN, AGT, ALB, ALCAM, ALDOA, ALDOC, AMBP, ANXA1, APC2, APLP1, APLP2, APOA1, APOA4, APOB, APOE, APOH, APP, ART3, AXL, AZGP1, B2M, BASP1, BTD, C1QB, C1QC, C1S, C3, C5, C6, C7, C8A, C8B, C8G, C9, CA1, CADM3, CADM4, CBLN1, CBLN4, CCDC102B, CD14, CD163, CD59, CDH13, CDH2, CEL, CFI, CHGB, CHI3L1, CHI3L2, CHL1, CLEC3B, CLSTN1, CLU, CNDP1, CNTN1, CNTN2, CNTN4, CNTN6, CNTNAP2, CNTNAP4, COL1A1, COL1A2, CP, CPE, CRTAC1, CSF1R, CTSB, CTSD, CTSZ, CTTNBP2, CUTA, DAG1, DAND5, DCN, DESI2, DHX36, DHX57, DIAPH1, DSP, ECM1, EFEMP1, EIF2B5, ENDOD1, ENO2, ENPP2, EPDR1, EPHA4, ERICH3, EXTL2, F12, F2, F5, FN1, FUCA2, GAPDH, GC, GDA, GFAP, GGH, GLDN, GLIPR2, GM2A, GOT1, GOT2, GPX3, GRIA4, GSN, H1-5, HBB, HMCN1, HMX3, HPX, HSPG2, ICAM5, IDS, IGF2, IGFALS, IGFBP6, IGFBP7, IGL, IGSF8, INA, ISLR, ITIH1, ITIH2, KLHL38, KLK6, KNG1, KRT10, KRT13, KRT14, KRT15, KRT16, KRT2, KRT5, KRT6A, KRT6B, KRT6C, KRT9, L1CAM, LAMA2, LAMB3, LAMP2, LCAT, LDHA, LDHB, LGALS3BP, LMAN2, LRG1, LRRC4B, LSAMP, LUM, LYNX1, MAN2A2, MANBA, MAP1B, MCAM, MDH1, MIF, MMP2, MMRN2, NCAM2, NCAN, NEB, NEGR1, NELL2, NEO1, NLGN1, NOD1, NPTX1, NRCAM, NRXN1, NRXN2, NRXN3, NXNL1, OGN, OMG, OPCML, ORC3, PAM, PCOLCE, PEBP1, PGLYRP2, PKLR, PLTP, PPIB, PPL, PRCP, PRDX2, PRNP, PROCR, PRSS3, PSAP, PTGDS, PTPRJ, QDPR, RAI1, RALY, RBP4, RELN, RNASE1, RNASET2, RTN4RL2, S100A8, S100A9, SCG3, SEMA7A, SERPINA1, SERPINA3, SERPINA4, SERPINA7, SERPINB6, SERPINC1, SERPIND1, SERPINF1, SERPINI1, SEZ6, SEZ6L, SF1, SGCE, SHBG, SIAE, SIRPA, SMO, SOD1, SOD3, SPARC, SPARCL1, SPP1, SRP68, TF, TGOLN2, THY1, TIMP1, TMEM127, TMEM132A, TNFRSF11A, TPP1, TRDN, TRIM67, TRIP12, TRRAP, TSLIG3B, TTR, VASN, VTN, WDFY3, ZNF469, ZNF503

Column: M800231-MCP200_Table_S3.xls-Lab3-Unnamed_2
Caption: [Supplemental Data]
Genes (202): A2M, ADGRB1, ADGRB2, AFM, AGRN, AGT, AHSG, ALB, ALCAM, ALDOA, ALDOC, AMBP, ANK3, APLP1, APOA1, APOA2, APOA4, APOD, APOE, APOH, APP, ARFGEF3, ATP2A2, ATP2A3, ATP5F1B, ATP6AP1, AZGP1, B2M, BLTP2, BTD, C1QB, C1QC, C1S, C2, C3, C4B, C7, CA1, CA4, CACNA2D2, CADM3, CADM4, CD14, CD55, CD59, CDH2, CELSR2, CFB, CFH, CFHR2, CFI, CHGB, CHI3L1, CHI3L2, CHL1, CLEC3B, CLSTN1, CLU, CNDP1, CNTFR, CNTN1, CNTN2, COL1A2, CP, CPE, CRTAC1, CSF1R, CTSD, CYCS, DAG1, DCD, DKK3, ECM1, EFEMP1, EFNA3, ENDOD1, ENO2, ENPP2, EPDR1, F12, F2, F5, FAM3C, FBLN1, FCGBP, FGA, FGD5, FGG, FN1, GC, GDA, GGH, GM2A, GOT1, GRAMD1A, GSN, H1-8, HBB, HPX, HRG, HSPG2, IDH3A, IGFBP6, IGFBP7, IGL, IGSF8, ISLR, ITIH1, ITIH2, KLHL11, KLK6, KNG1, KRT2, KRT9, LDHB, LGALS3BP, LMAN2, LRG1, LRRC4B, LSAMP, LTF, LUM, LYVE1, MAN2A2, MCAM, MDH1, MICALL1, NCAM1, NCAM2, NCAN, NEGR1, NELL2, NEO1, NPTX1, NRCAM, NRXN1, NRXN2, NRXN3, NTN4, OGN, OMG, OPCML, ORM1, ORM2, PAM, PEBP1, PI16, PLCG2, PLEC, PLG, PLTP, PLXDC2, PSAP, PTGDS, PTPRS, PTPRZ1, PYCR2, QDPR, QPCT, RBP4, RELN, RGMA, RNASET2, SACS, SBSN, SCG3, SEMA7A, SERPINA1, SERPINA3, SERPINA5, SERPINA6, SERPINA7, SERPINC1, SERPIND1, SERPINF1, SERPING1, SERPINI1, SETX, SEZ6, SEZ6L, SEZ6L2, SIRPA, SOD1, SOD2, SOD3, SORL1, SPARC, SPARCL1, SUCLA2, SYNE1, TF, THY1, TIMP1, TIMP2, TPI1, TTN, TTR, UFD1, USP49, UTS2B, ZNF497, ZNF696

Column: M800231-MCP200_Table_S3.xls-Lab4-labeled-Unnamed_2
Caption: [Supplemental Data]
Genes (949): A2M, ABCA1, ABCA2, ABHD14A, ABHD14B, ABI3BP, ACAT1, ACHE, ACYP1, ACYP2, ADA2, ADAM10, ADAM11, ADAM15, ADAM17, ADAM22, ADAM23, ADAM9, ADAMTS1, ADAMTS2, ADAMTS4, ADAMTS8, ADAMTSL2, ADCYAP1, ADGRB1, ADGRB2, ADGRB3, ADGRL1, ADGRL3, AFM, AGPS, AGRN, AGT, AHSG, AKR1A1, ALB, ALCAM, ALDOA, ALDOC, ALG12, AMBP, ANGPTL2, ANGPTL4, ANGPTL7, ANPEP, AP2B1, APCS, APLP1, APLP2, APMAP, APOA1, APOA2, APOA4, APOB, APOC1, APOC3, APOD, APOE, APOH, APOL1, APP, ARFGEF3, ARHGDIB, ARHGEF7, ARSA, ART3, ASAH1, ASAP2, ASH1L, ASPH, ASTN1, ATAD5, ATF6B, ATP1B1, ATP1B2, ATP5F1B, ATP6AP1, ATP8B2, ATRN, AXL, AZGP1, B2M, B3GALNT1, B3GAT3, B4GALNT4, BAMBI, BAX, BAZ2B, BCAM, BCHE, BDP1, BGN, BMP1, BOK, BSG, BST1, BTD, C1QA, C1QB, C1QC, C1QL1, C1QTNF1, C1QTNF3, C1QTNF4, C1QTNF5, C1R, C1S, C2, C3, C4A, C4B, C4BPA, C5, C6, C6orf120, C7, C8A, C8B, C8G, C9, CA1, CA10, CA4, CACHD1, CACNA1E, CACNA2D2, CADM1, CADM2, CADM3, CADM4, CALB1, CALCA, CALR, CAMK2A, CAMK2B, CAMK2G, CAND1, CANT1, CANX, CARTPT, CBLN1, CBLN4, CCL14, CCN2, CD109, CD14, CD163, CD248, CD300A, CD320, CD33, CD48, CD55, CD59, CD74, CD93, CD99, CD99L2, CDH1, CDH11, CDH13, CDH18, CDH2, CDH3, CDH4, CDH5, CDH6, CDH8, CELSR2, CEP290, CEP350, CFB, CFD, CFHR1, CFHR2, CFHR3, CFI, CFL1, CGREF1, CHAD, CHD4, CHGB, CHI3L1, CHI3L2, CHID1, CHIT1, CHL1, CHRD, CHRDL1, CHST1, CHST10, CHST12, CKAP5, CKB, CLEC11A, CLEC3B, CLIC4, CLN5, CLSTN1, CLSTN3, CLU, CMA1, CNDP1, CNOT10, CNPY2, CNTFR, CNTN1, CNTN2, CNTN4, CNTN6, CNTNAP2, CNTNAP4, COBL, COCH, COL12A1, COL15A1, COL1A1, COL1A2, COL27A1, COL3A1, COL4A2, COL5A1, COL5A2, COL6A3, COLEC11, COLEC12, COTL1, CP, CPE, CPN1, CPN2, CPQ, CREG1, CRELD1, CRISP3, CRISPLD1, CRTAC1, CSF1, CSF1R, CSPG4, CSPG5, CST6, CSTB, CTBS, CTSB, CTSD, CTSF, CTSH, CTSO, CTSS, CTSZ, CUTA, CXADR, CXCL16, CYP24A1, CYTL1, DAB2IP, DAG1, DBI, DCC, DCD, DCN, DDAH1, DDR1, DHX36, DISP3, DKK3, DNAH11, DNAH17, DNAJC13, DNASE1L1, DNASE2, DPP6, DPP7, DSC1, DSC2, DSC3, DSG2, DSP, DYNLL2, DYSF, ECM1, ECM2, EFCAB14, EFEMP1, EFNA1, EFNA3, EFNA5, EFNB1, EFNB2, EFNB3, EGFR, EIF2AK4, EIF4G1, ELF2, ENDOD1, ENO1, ENO2, ENPP2, ENPP4, ENPP5, ENPP6, EPDR1, EPHA10, EPHA4, EPHA5, EPHA7, ERBB4, ESAM, ESPL1, EXTL2, F10, F11, F12, F13B, F2, F5, FAH, FAM171A1, FAM20B, FAM20C, FAM3A, FAM3C, FAT2, FBLN1, FBLN2, FBN1, FCGBP, FCGR2A, FCGR3A, FETUB, FGA, FGB, FGFR1, FGFR2, FGFR3, FGG, FGL2, FKBP1A, FKRP, FLNB, FLNC, FLRT1, FLT4, FMOD, FN1, FOLR1, FOXF1, FREM2, FRRS1L, FRZB, FSTL1, FSTL3, FSTL4, FSTL5, FTH1, FTL, FUCA1, FUCA2, FZD1, GAA, GABARAPL2, GALK1, GALNS, GALNT1, GALNT10, GALNT13, GALNT15, GALNT16, GALNT18, GALNT2, GALNT6, GALNT7, GANAB, GAPDH, GASK1A, GATA6, GC, GCHFR, GDA, GDAP2, GDF11, GDI1, GDI2, GFAP, GFRA2, GGH, GLDN, GLG1, GLIPR2, GLO1, GLOD4, GLRX, GM2A, GMFB, GNAS, GNPTG, GNRH1, GNS, GOLIM4, GOLM1, GOLM2, GOT1, GOT2, GPC1, GPC6, GPI, GPLD1, GPX3, GRAMD1A, GRIA4, GSN, GSR, GSTP1, GUCA2A, HABP2, HAPLN4, HAVCR2, HBB, HCFC2, HEATR1, HEBP2, HEG1, HERC3, HEXA, HEXB, HGFAC, HLA-A, HMCN1, HNRNPM, HPRT1, HPX, HRG, HS6ST3, HSP90B1, HSPA2, HSPA5, HSPA8, HSPG2, HTRA1, HTT, HYOU1, ICAM2, ICAM5, ICOSLG, IDH1, IDS, IFI30, IGF1, IGF2, IGF2R, IGFALS, IGFBP2, IGFBP3, IGFBP4, IGFBP5, IGFBP6, IGFBP7, IGSF21, IGSF8, IL16, IL18BP, IL6R, IL6ST, IMPA1, IPO8, ISLR, ISLR2, ITIH1, ITIH2, ITIH3, ITIH5, ITM2B, JAG1, JAM2, JAM3, KCNE5, KIAA0319, KIAA1549L, KIF26A, KIT, KLK10, KLK11, KLK6, KLK7, KLKB1, KNG1, KRT14, KRT16, KRT17, KRT2, KRT5, KRT9, L1CAM, LAIR1, LAMA2, LAMA3, LAMA5, LAMB1, LAMB2, LAMC1, LAMC3, LAMP1, LAMP2, LAMP5, LAYN, LBP, LCAT, LCN2, LDHA, LDHB, LDLR, LDLRAD3, LFNG, LGALS1, LGALS3BP, LGMN, LILRA2, LILRB4, LINGO1, LMAN2, LONRF3, LPA, LRG1, LRP1, LRP11, LRP1B, LRP4, LRP8, LRRC4B, LRRN1, LRTM2, LSAMP, LSR, LTBP1, LTBP2, LTBP4, LTF, LUM, LY86, LYNX1, LYVE1, LYZ, MACF1, MAG, MAN1B1, MAN1C1, MAN2A1, MAN2A2, MANBA, MANEAL, MANSC1, MASP1, MB, MCAM, MDGA1, MDGA2, MDH1, ME1, MEGF10, MERTK, METRNL, MFAP4, MFGE8, MGAT1, MGAT5, MIA, MIA3, MIF, MINPP1, MLEC, MLH3, MMP17, MMP2, MMRN2, MOG, MSLN, MSN, MST1, MSTN, MTOR, MTPN, MUC16, MUC5B, MYDGF, MYH15, MYO9B, MYOC, MYRF, NAGLU, NAXE, NCAM1, NCAN, NCKAP1L, NCOR1, NCSTN, NDRG2, NDRG4, NEB, NECTIN1, NEGR1, NELL2, NENF, NEO1, NGFR, NID1, NID2, NLGN1, NLGN2, NLGN3, NLRP5, NNT, NOTCH2, NPDC1, NPEPL1, NPTN, NPTX1, NPTX2, NPY, NRCAM, NRGN, NRN1, NRN1L, NRP1, NRP2, NRXN1, NRXN2, NRXN3, NTNG1, NTRK2, NUCB1, NUCB2, NUDC, NUP153, NUTF2, OAF, OGN, OLFM1, OLFML3, OMD, OMG, OPCML, ORM1, ORM2, OSCAR, OXT, P4HB, PALM, PAM, PAPLN, PARK7, PBXIP1, PC, PCDH10, PCDH17, PCDH7, PCDH8, PCDH9, PCDHAC2, PCMT1, PCOLCE, PCP4, PCSK1, PCSK2, PCSK9, PDGFB, PDGFRB, PDIA3, PDIA6, PDS5A, PDXP, PEA15, PEBP1, PENK, PEPD, PFN1, PGBD5, PGK1, PGLYRP2, PGRMC1, PHF20, PHLPP1, PI16, PIK3R6, PILRA, PITHD1, PKHD1L1, PLA2G15, PLCE1, PLD3, PLD4, PLEKHA6, PLEKHB1, PLEKHG4, PLG, PLOD1, PLOD3, PLTP, PLXDC1, PLXDC2, PLXNB1, PLXNB2, PMCH, PNOC, PODXL, PODXL2, POFUT4, POLRMT, POMGNT1, PON1, PPIB, PPT1, PRAP1, PRCP, PRDX1, PRDX2, PRDX6, PRELP, PRG4, PRKCSH, PRL, PRNP, PROC, PROCR, PROZ, PRRT3, PRSS1, PRSS3, PSAP, PSAT1, PSMD1, PTGDS, PTPN13, PTPRC, PTPRD, PTPRF, PTPRG, PTPRJ, PTPRK, PTPRN, PTPRN2, PTPRR, PTPRS, PTPRZ1, PVALB, PVR, QDPR, QSOX1, QSOX2, RARRES2, RBP4, RBPJ, RCN1, RCN2, RELN, RELT, REV3L, RFNG, RGL2, RGMA, RGMB, RGN, RIDA, RNASE1, RNASE2, RNASE4, RNASE6, RNASET2, RNGTT, RPRD2, RTBDN, RTN4R, RTN4RL1, RTN4RL2, RTTN, RYR1, RYR2, S100A1, S100A6, S100B, SAA4, SACS, SCG2, SCG3, SCG5, SCN1B, SCN3B, SDF4, SEL1L, SELENOP, SELL, SEMA3B, SEMA3G, SEMA4B, SEMA4D, SEMA6A, SEMA6D, SEMA7A, SERPINA1, SERPINA10, SERPINA3, SERPINA4, SERPINA5, SERPINA6, SERPINA7, SERPINB1, SERPINB6, SERPINC1, SERPIND1, SERPINE2, SERPINF1, SERPINF2, SERPING1, SERPINI1, SEZ6, SEZ6L, SF3A1, SFRP4, SFTPD, SGCE, SH3BGRL, SH3BGRL3, SHBG, SHH, SIAE, SIGLEC9, SIRPA, SKP1, SLC12A2, SLC15A4, SLC29A3, SLC39A10, SLC3A2, SLC8A1, SLC8A2, SLITRK1, SLITRK3, SLITRK4, SLPI, SMC1B, SMOC1, SMPDL3A, SMPDL3B, SOD1, SOD2, SOD3, SORCS1, SORL1, SORT1, SPARC, SPARCL1, SPG11, SPINT2, SPOCK1, SPOCK3, SPON1, SPON2, SPP1, SPRING1, SPRN, SPTA1, SQSTM1, SST, ST6GAL2, ST6GALNAC1, ST8SIA3, STAG2, STC2, STX7, SUMF1, SUMF2, SUSD5, SYNE1, SYT1, SYT11, SYT2, TAFA1, TAFA2, TAGLN, TAGLN3, TBCA, TBX3, TCN2, TENM1, TENM4, TF, TGFB2, TGFBI, TGFBR2, TGFBR3, THBS4, THY1, TIMP1, TIMP2, TIMP4, TMEM132A, TMEM132C, TMEM132D, TMEM25, TMEM59L, TNFRSF21, TNR, TNXB, TPBG, TPD52, TPI1, TPP1, TRIM37, TTN, TTR, TXN, TXNDC17, TXNL1, TYRO3, UBA7, UBE2L3, UBE2N, UBE2V2, UBQLN2, UBR5, UCHL1, UNC5B, UNC5C, VASN, VCAM1, VCAN, VCL, VMO1, VNN1, VPS13B, VPS13C, VSIG4, VTN, WBP2, WDR1, WFDC1, WFDC2, WFIKKN2, XXYLT1, YIPF3, YWHAB, YWHAE, YWHAG, YWHAH, YWHAZ, ZFHX4, ZFR, ZNF536, ZZEF1

Column: M800231-MCP200_Table_S3.xls-Lab4-unlabeled-Unnamed_2
Caption: [Supplemental Data]
Genes (228): A2M, ADAM11, ADAM17, AFM, AGT, AHSG, ALCAM, ALDOC, AP2B1, APCS, APLP1, APLP2, APOA1, APOA2, APOA4, APOC3, APOD, APOE, APOH, APP, ARFIP1, ATF6B, ATOX1, ATP1B1, ATP6AP1, ATP6AP2, ATRN, AZGP1, B2M, BASP1, BMP1, BTD, C1QB, C1QC, C1S, C2, C3, C5, C6, C7, C8B, C8G, C9, CACHD1, CADM1, CADM3, CADM4, CALR, CD14, CD99L2, CDH13, CDH2, CDH5, CFB, CFD, CFH, CFI, CGREF1, CHGB, CHI3L1, CHL1, CHST10, CLEC3B, CLSTN1, CLSTN3, CLU, CNDP1, CNTN1, CNTN2, CNTN6, COBL, COL3A1, COL5A2, CP, CPE, CRTAC1, CSF1R, CSPG5, CTSD, CTSZ, DAG1, DKK3, DPP7, DSC2, ECM1, EFEMP1, ENDOD1, ENO2, ENPP2, EPHA4, F10, F2, FAM3A, FAM3C, FBLN1, FCGBP, FETUB, FGA, FGB, FGFR1, FGFR3, FGG, FN1, GC, GGH, GLDN, GM2A, GOT1, GPX3, GRIA4, GSN, HEXB, HPX, HRG, HS6ST3, HSPG2, IDS, IGFBP6, IGFBP7, IL6ST, ITIH1, ITIH2, ITIH5, KLK6, KLK7, KLKB1, KNG1, KRT2, KRT9, LAMB2, LCAT, LDHB, LGALS3BP, LRRC4B, LSAMP, LUM, LYNX1, LYZ, MCAM, MDGA1, MDH1, MFAP4, MLEC, NCAM1, NCAM2, NEGR1, NELL2, NEO1, NPPC, NPTX1, NRCAM, NRXN1, NRXN2, NRXN3, NTNG1, NUDC, OGN, OMD, OPCML, ORM1, PAM, PBXIP1, PCOLCE, PCSK1, PDIA3, PEBP1, PENK, PFN1, PILRA, PLG, PLTP, PLXDC2, POMGNT1, PRNP, PRRT3, PTGDS, PTPRF, PTPRN2, PTPRS, PTPRZ1, QDPR, RBP4, RELN, RGMB, S100A4, SCG2, SCG3, SCG5, SDF4, SEMA7A, SERPINA1, SERPINA3, SERPINA4, SERPINA7, SERPINB6, SERPINC1, SERPIND1, SERPINF1, SERPINF2, SERPING1, SERPINI1, SHBG, SLITRK1, SOD1, SOD2, SOD3, SORT1, SPARC, SPARCL1, SPOCK1, SPP1, SST, SUSD5, TAGLN, TCN2, TGOLN2, THY1, TIMP1, TIMP2, TMEM25, TPI1, TPP1, TTR, TXN, VCAN, VTN, XYLT1, YWHAE

Column: M800231-MCP200_Table_S8.xls-Sheet1-Unnamed_3
Caption: [Supplemental Data]
Genes (1248): A2M, AADAC, ABCB1, ABCB10, ABCC6, ABCD2, ACBD6, ACR, ACRBP, ACRV1, ACTA1, ACTL7B, ACTN3, ACTR10, ACY3, ACYP1, ADA, ADAM12, ADAM2, ADAM7, ADAMDEC1, ADCY2, ADCYAP1, ADGRD1, ADGRL1, ADH1A, ADH4, ADK, ADORA1, ADORA2B, ADRA2C, ADSS1, AFG2A, AFM, AGFG1, AGL, AGTR2, AGXT, AHCY, AHI1, AHSG, AIF1, AKAP1, AKAP12, AKAP4, AKR1C1, AKR1C2, ALDH1A1, ALDH1A2, ALOX12, AMBP, AMD1, AMOT, ANG, ANKRD1, ANKRD2, ANOS1, ANP32A, ANXA1, AOAH, AP1M1, AP1S1, APC, APCS, APOA1, APOA2, APOA4, APOA5, APOB, APOBEC2, APOC1, APOC2, APOC4, APOF, APOH, APOM, APRT, AQP2, AQP7, AQP8, AQP9, ARF3, ARG1, ARIH2, ARL6IP1, ARSA, ARX, ASAH1, ASCL1, ASGR1, ASGR2, ASIC5, ASL, ASRGL1, ASTN1, ASXL1, ATP11A, ATP2A1, ATP2A3, ATP7A, AURKA, AVP, AZGP1, B3GALNT2, BAAT, BAG6, BAIAP2, BASP1, BCAP29, BCL7C, BDNF, BHMT, BIN1, BLK, BLNK, BMP6, BOK, BPGM, BPIFA2, BRCA2, BSN, BTBD3, BTG4, BTK, BTRC, C1QTNF3, C3, C4BPA, C5, C9, CA1, CA12, CA5A, CA6, CA8, CAB39, CACNA1A, CACNA1C, CACNA1D, CACNA1G, CACNG1, CALCR, CAMK2A, CAMK2B, CAMK4, CAPN3, CAPZA3, CASP1, CASQ1, CASQ2, CAVIN3, CBL, CBLN1, CCK, CCKAR, CCL15, CCL19, CCL25, CCN2, CCNA1, CCND3, CCR6, CCR9, CCT3, CCT4, CCT6B, CCT7, CD19, CD1A, CD200, CD22, CD276, CD28, CD302, CD320, CD37, CD38, CD3D, CD3G, CD4, CD44, CD5, CD53, CD55, CD6, CD72, CD79A, CD79B, CD86, CD8A, CD8B, CD9, CDCA7, CDH16, CDH3, CDH4, CDH8, CDK5R1, CDKL2, CDKN1C, CDKN3, CDV3, CEACAM1, CEACAM3, CEL, CENPV, CES1, CES3, CETN1, CFAP20, CFH, CFI, CFL2, CGA, CGB1, CHAD, CHAF1A, CHCHD6, CHD1L, CHL1, CHRAC1, CHRM1, CHRNA1, CHRNB1, CIDEA, CKAP4, CKM, CLCA1, CLCN1, CLCNKA, CLDN1, CLEC4F, CLGN, CLPS, CNDP2, CNGA1, CNIH2, CNN1, CNR1, COCH, COIL, COL18A1, COL4A4, COL8A1, COL9A3, CORIN, COX6B2, COX8C, CP, CPLX2, CPN1, CPNE6, CPS1, CR2, CREG1, CRHR1, CRIP2, CRISP2, CRISP3, CRP, CRX, CRYAA, CRYBA1, CRYBB2, CRYGC, CRYGS, CRYL1, CRYM, CRYZ, CSF3R, CSH1, CSNK1A1, CSNK1G2, CSNK2A2, CSRP3, CST8, CST9, CSTF1, CTBP2, CTDSP2, CTNNAL1, CTNND2, CTRB1, CTSS, CUBN, CUZD1, CWF19L1, CX3CL1, CXCL1, CXCL13, CXCR5, CYB561, CYBB, CYP17A1, CYP1A2, CYP24A1, CYP26A1, CYP27B1, CYP2A13, CYP2C18, CYP2C19, CYP2C8, CYP2D6, CYP2F1, CYP3A4, CYP4A11, CYP4B1, CYP4V2, CYP7A1, CYP7B1, CYP8B1, CYTH2, DAO, DAP3, DAXX, DAZ2, DBN1, DCAF12, DCK, DCX, DDHD2, DDX19A, DDX25, DDX4, DECR1, DEFA3, DEFB1, DEGS2, DGCR6, DHCR24, DHCR7, DHRS7, DHX30, DIO1, DLK1, DLL1, DLX1, DLX2, DLX5, DMAP1, DMGDH, DMRT1, DMRTB1, DNAH7, DNAJB13, DNAJB4, DNAJB8, DNAJC13, DNAJC2, DNASE1, DNASE1L1, DNMT1, DNTT, DPEP3, DRC1, DRC4, DRC5, DRD3, DSP, DYNLT2, DYRK1B, EBP, EFS, EGF, EGFR, EGLN2, EGR1, EHBP1L1, EIF2S2, ELANE, ELAVL4, ELL2, ELOF1, ELOVL2, ELOVL3, ELOVL6, EN1, EN2, ENAH, ENPP2, ENTR1, EOMES, EPB41, EPB41L4A, EPB42, EPCAM, EPHA3, EPHA4, EPHA5, EPHA6, EPOR, ERBB3, ERO1B, ESR1, ESRRB, ESX1, ETF1, ETV1, EXOSC10, EXOSC5, F10, F12, F2, F7, FABP1, FABP2, FABP3, FABP4, FABP7, FAM3D, FANCF, FANCG, FASN, FBN1, FBXO15, FBXO3, FBXW5, FBXW7, FCER2, FCN1, FDXR, FEM1B, FERD3L, FGA, FGB, FGF12, FGF6, FGG, FGR, FHL1, FHL2, FJX1, FKBPL, FMN1, FMO3, FMO5, FMOD, FMR1NB, FOLH1, FOLR1, FOLR2, FOXA1, FOXA3, FOXG1, FOXH1, FOXK1, FOXM1, FOXP1, FOXQ1, FSHB, FXR1, FXYD2, FZD4, G6PD, GABBR1, GABRA1, GABRA4, GABRB1, GABRB2, GABRD, GABRR1, GABRR2, GAD1, GAD2, GALC, GALNT11, GAMT, GAP43, GAPDHS, GAS6, GATA1, GATA4, GATA6, GATM, GBE1, GBX2, GC, GCGR, GCH1, GCNT1, GFI1, GFI1B, GFRA1, GGH, GGT1, GHRHR, GIPC1, GJB1, GJB2, GKAP1, GMFB, GMFG, GML, GNAT1, GNG4, GNMT, GNPNAT1, GOLGA3, GP1BA, GP1BB, GPANK1, GPD1, GPLD1, GPX3, GPX5, GRIA1, GRIA2, GRIA3, GRIA4, GRID1, GRIK2, GRIK4, GRIN2A, GRIN2C, GSG1, GSS, GSTA1, GSTM3, GSTM5, GSTP1, GSTT1, GTF2A2, GTF2E2, GTF2F1, GTF2H1, GTF2H4, GUCA1A, GUCA2B, GUCY2D, GYPA, GZMA, GZMM, H1-10, H2AZ2, H2BC5, HAL, HAP1, HASPIN, HCK, HCN1, HCRT, HDAC7, HDGFL1, HEMGN, HES5, HGFAC, HIF1A, HIPK1, HIPK3, HIVEP2, HMBS, HMGCS2, HMGN1, HMOX1, HOMER3, HOXA4, HOXB8, HOXB9, HPCA, HPD, HRG, HSD11B1, HSD11B2, HSD17B2, HSD17B7, HSD3B1, HSD3B7, HSPA1L, HSPA2, HSPA4, HSPA4L, HTR1B, HTR2C, HTRA3, IBSP, ICAM5, ID1, ID3, IDH2, IDO1, IFI30, IFNA1, IGF1, IGF2, IGFALS, IGFBP1, IGFBP2, IGFBP3, IL10RA, IL1B, IMPA2, IMPACT, IMPDH1, INHA, INHBA, INHBC, INPP5J, INS, IPO4, IRF4, IRF5, ITGAX, ITIH1, ITIH2, ITK, ITPR1, JCHAIN, KALRN, KAT5, KCMF1, KCNA2, KCNA7, KCNAB1, KCNB1, KCND1, KCNJ1, KCNJ15, KCNJ4, KCNQ1, KCNQ2, KCTD17, KERA, KIF11, KIF1B, KIF5B, KIF9, KIFC2, KIT, KLF1, KLK1, KLK11, KLK5, KLK6, KNG1, KPNA1, KPNA4, KYAT3, L1CAM, LANCL1, LAT2, LBP, LCAT, LCK, LCLAT1, LCN2, LCP1, LCT, LDB2, LECT2, LEP, LEPR, LGALS9, LGR5, LHX1, LHX2, LHX3, LHX8, LIFR, LILRA1, LIPC, LMO2, LRCH4, LRRFIP1, LRRFIP2, LSM2, LST1, LTA, LTB, LTBP2, LTBR, LY6G6C, LY75, LY86, LY9, LYL1, LYN, MADCAM1, MAGEA1, MAGEL2, MAP2K1, MAP2K6, MAP2K7, MAP3K8, MAPK10, MAPK12, MARCO, MASP1, MASP2, MAST3, MATK, MB, MBL2, MC2R, MCAM, MCM10, MCOLN2, MEA1, MED28, MEIG1, MEP1A, MEP1B, MERTK, MESP1, MIOX, MLLT10, MMP16, MMP17, MNS1, MOGAT2, MPP3, MPZ, MS4A1, MSRB1, MST1, MSX1, MTF1, MTMR9, MTTP, MTX1, MUC17, MXD3, MYB, MYBL1, MYBPC3, MYBPH, MYF6, MYH1, MYH11, MYH13, MYH3, MYH4, MYH7B, MYL1, MYL2, MYL3, MYL4, MYL7, MYLK, MYO5A, MYO6, MYOD1, MYOZ1, MYT1L, NAGA, NAPSA, NASP, NBEAL1, NCF1, NCF2, NCF4, NCOA6, NDN, NEK2, NEK4, NELFE, NELL2, NEUROD2, NEUROD4, NFE2, NFKBIB, NGEF, NKIRAS2, NKX2-5, NKX2-6, NME6, NMT2, NNT, NPAS2, NPHP1, NPPA, NPPB, NPR3, NPTX1, NPY1R, NPY2R, NR0B1, NR0B2, NR1I2, NR1I3, NR2C1, NR2F1, NR5A1, NR5A2, NR6A1, NRDC, NRGN, NRK, NRL, NSMCE1, NSMF, NUDT14, NUDT19, NUMB, NUP188, NXT1, OAT, OAZ3, OCLN, ODF1, ODF2, OLFM1, OMP, ONECUT1, OPN1LW, OPN1SW, ORM1, OTC, OXT, PABPC3, PACRG, PACS1, PALD1, PALM, PAPOLA, PATJ, PAX1, PAX5, PAX6, PBX1, PCLO, PCP2, PCP4, PCSK1, PCSK5, PCTP, PCYT2, PDC, PDE1A, PDE1B, PDE6A, PDE6B, PDE6G, PDE8A, PDHA2, PDLIM3, PDLIM4, PDLIM5, PDPK1, PDYN, PDZK1, PDZK1IP1, PEMT, PENK, PFKFB2, PFKM, PGK2, PHC1, PHF13, PHF7, PHKA1, PHKG2, PHLDA1, PHLDA2, PHTF1, PHYH, PIAS3, PIGF, PIK3CD, PIP, PIP5K1A, PIP5K1C, PITX1, PITX2, PKHD1, PKIA, PKLR, PKP1, PKP2, PLA2G10, PLA2G2C, PLA2G6, PLAGL1, PLCB1, PLCG2, PLD4, PLG, PLSCR1, PMFBP1, PNLIPRP1, PNMT, POLE3, POLG2, POMGNT1, PON1, POU2AF1, POU2F2, POU3F1, POU3F4, PPAT, PPEF2, PPFIA1, PPIF, PPM1A, PPM1G, PPP1R1B, PPP3CA, PPP3R1, PRH1, PRKAR2A, PRKCA, PRKCG, PRL, PRLR, PRM1, PRM3, PRODH2, PROM1, PRSS1, PRSS8, PRX, PSMC3, PSMC3IP, PSTPIP2, PTCRA, PTDSS2, PTER, PTGES, PTGS2, PTH1R, PTK2B, PTP4A2, PTPN20, PTPN5, PTPRO, PTPRZ1, PTX3, PVALB, PYGM, PZP, RAC3, RAG1, RAG2, RAN, RAP2B, RASAL1, RASGRF2, RASGRP1, RASL11B, RASSF1, RAX, RBFOX2, RBMY1A1, RBP1, RBP4, RCL1, RCVRN, RDH11, RDH16, RDH5, REG3A, RETN, RFC2, RFX2, RGN, RGS4, RGS8, RGS9, RHAG, RHO, RHOH, RLBP1, RNASE1, RNASE4, RNASEH2A, RNF112, RNF138, RNF2, ROM1, ROPN1L, ROR2, RPRM, RRAD, RRH, RSAD2, RTN2, RUVBL2, RXRG, RYR1, RYR2, S100A5, S100A8, S100G, SAA1, SAA4, SAG, SAMHD1, SARDH, SATB1, SC5D, SCARB1, SCIN, SCN7A, SDC1, SEC14L2, SEC23IP, SEMA3B, SEMA6B, SEMA7A, SERF1A, SERPINA1, SERPINA10, SERPINA12, SERPINA3, SERPINA5, SERPINA6, SERPINC1, SERPIND1, SERPINF1, SERPINF2, SERPING1, SERPINI1, SEZ6, SEZ6L, SFMBT2, SFN, SFRP1, SFRP2, SH2D1A, SH2D2A, SH3BGR, SH3BP2, SH3GL3, SHMT1, SHOX, SIT1, SLC10A1, SLC12A1, SLC12A3, SLC12A4, SLC16A2, SLC16A7, SLC16A8, SLC17A1, SLC1A3, SLC22A12, SLC22A17, SLC22A2, SLC22A5, SLC22A6, SLC23A1, SLC23A2, SLC25A1, SLC25A19, SLC25A20, SLC25A51, SLC26A2, SLC27A3, SLC27A5, SLC29A1, SLC2A14, SLC2A5, SLC31A1, SLC34A1, SLC34A2, SLC38A4, SLC4A1, SLC4A2, SLC4A7, SLC5A1, SLC5A11, SLC5A6, SLC67A1, SLC6A12, SLC6A13, SLC6A18, SLC6A3, SLC6A4, SLC6A6, SLC7A2, SLC7A3, SLC7A7, SLC7A9, SLC9A8, SNCG, SOAT1, SOAT2, SOCS1, SOWAHA, SOX1, SOX6, SP4, SPA17, SPAM1, SPATA6, SPHK2, SPI1, SPIB, SPIC, SPINK1, SPMAP2, SPRED2, SPTBN2, SRPK1, SRPK2, SSTR2, ST3GAL2, ST3GAL4, ST6GALNAC2, ST6GALNAC5, ST8SIA3, ST8SIA5, STAG3, STAR, STAT4, STRA6, STRN, STX1A, STX3, SUGP2, SULT1A1, SULT1B1, SYCP1, SYK, SYN2, SYNGR4, SYPL2, SYT5, SYT6, SYTL4, TAC1, TACSTD2, TAF9, TAGLN, TAL1, TALDO1, TARBP2, TAT, TBL2, TBP, TBPL1, TBX15, TBX3, TCEA1, TCEA2, TCF12, TCF7, TCF7L2, TCP1, TCP11, TDO2, TEKT1, TEKT2, TENM1, TENM2, TES, TESK1, TFAP2A, TFCP2L1, TFF3, TFPI2, TFR2, TFRC, THBD, THOP1, THRA, TIAM1, TKT, TLK2, TLL1, TLR6, TM4SF5, TM7SF2, TMEFF1, TMEM43, TMPRSS2, TNC, TNFAIP3, TNFSF12, TNNC1, TNNI2, TNNI3, TNNT1, TNNT3, TNP1, TNP2, TNPO1, TOMM70, TOP2A, TP63, TPBG, TPI1, TPK1, TPM2, TRAIP, TRG, TRHR, TRIM27, TRIM41, TRPC4, TSHB, TSHR, TSPAN5, TSPAN8, TSPO2, TSSK2, TTR, TULP1, TULP2, TXK, TYROBP, UBAP2L, UBE2T, UBTF, UCK1, UCP1, UGT2B10, UMOD, UNC119, UNC13B, UNC5C, UPP1, USP12, USP15, USP29, VASP, VAX2, VDR, VEGFC, VIL1, VIP, VNN2, VPREB1, VPREB3, VTN, WBP11, WFDC12, WNT4, WNT5A, WNT7B, WT1, WWP2, XPO7, XRCC6, YBX2, ZAP70, ZFP42, ZFPM1, ZFPM2, ZIC1, ZIC2, ZNF274, ZNF322, ZNF574, ZNHIT1, ZNHIT2, ZNRF1, ZNRF4, ZPBP

Column: 3307.nxml-T-Protein
Caption: although most increasing proteins are liver-specific only three of the decreasing proteins are brain-specific (**Table VII**)  Integration of HD CSF most significantly changed proteins with tissue expression data and HD-brain transcriptional dataNA, not availableBrain/medianA. Decreasing proteinsEPHA4CHGBTTRSIAEMEGF8CTSDIDSALDOCZNF503NRXN3PAMPGCPENPP2GSNENDOD1GRIA4GGHGCC4BPRNPB. Increasing proteinsSERPINC1APOHFGGPGLYRP2APOA4C3FGBKNG1C1QCC2HPXTPI1EFEMP1CHI3L1PKM2 and PKLRLYZRBP4SERPINA4FAM3CLMAN2
Genes (39): ALDOC, APOA4, APOH, C1QC, C2, C3, C4B, CHGB, CHI3L1, CPQ, CTSD, EFEMP1, ENDOD1, ENPP2, EPHA4, FAM3C, FGB, FGG, GC, GGH, GRIA4, GSN, HPX, IDS, KNG1, LMAN2, LYZ, MEGF8, NRXN3, PAM, PGLYRP2, PRNP, RBP4, SERPINA4, SERPINC1, SIAE, TPI1, TTR, ZNF503
